Source: Rummagene, which extracts columns of genes from supplementary tables. Genes are given as human symbols even where the study used another organism, and not in the table's order.

Genes (41): AAK1, ATP5F1E, ATPAF1, CCNE2, CHRAC1, CSNK2B, DMXL2, ERCC1, ERCC4, ERCC5, FH, FOXE1, GANAB, GLO1, H4C4, HLTF, IMPACT, MARCHF6, MCTS1, MIX23, MRPL38, MTHFD1, PEX3, PLA2G4A, PPP2CB, PPP4R3B, PRKCSH, PSMD4, PSME4, RAD1, RAD18, RAD23A, RAD51B, RAD54L, REV1, REV3L, RPS4X, RRM1, TCEA1, TEX13B, XPC
Column: 3929.nxml--Human_Gene
Caption: genes (Kachroo et al. 2015). Human homologs are listed for 46 yeast AFB1-resistance genes (**Table 6**)  Human genes orthologous to yeast resistance genesAAK1ATPAF1ATP5EPSME4CSNK2BCCNE2TCEA1CHRAC1FOXE1FHGLO1AKRA1,B1,D1, E2, B10PRKCSHHIST1H4DMTHFD1CCDC58EME1 and EME2MRPL38TEX13BPEX3PPP2CBPPP4R3BERCC4ERCC5XPCHLTFERCC1RAD1RAD18RAD23ARAD54LRAD51BDMXL2REV1REV3LRRM1GANABPSMD4RPS4XPLA2G4AMARCH6MCTS1ALKB8IMPACTENTPD4 and ENTPD7

Paper: PMC7642924
